Paper: PMC4147353
Source: Rummagene, which extracts columns of genes from supplementary tables. Genes are given as human symbols even where the study used another organism, and not in the table's order.

Column: ncomms5763-s1.pdf-3-Unnamed_1
Caption: Supplementary InformationSupplementary Figures 1-12, Supplementary Tables 1-5 and Supplementary References
Genes (11): ZUP1 USP4 USP8 USP16 USP10 USP21 USP6 USP20 USP15 USP7 USP5

Column: ncomms5763-s1.pdf-25-Unnamed_0
Caption: Supplementary InformationSupplementary Figures 1-12, Supplementary Tables 1-5 and Supplementary References
Genes (8): USP2 USP16 USP8 USP1 USP21 USP7 USP10 USP36

Column: ncomms5763-s1.pdf-26-Unnamed_0
Caption: Supplementary InformationSupplementary Figures 1-12, Supplementary Tables 1-5 and Supplementary References
Genes (9): USP7 USP2 USP8 OTUB1 USP16 USP6 USP21 USP1 TNFAIP3

Column: ncomms5763.pdf-0-analysed
Genes (35): OTUD6B STAMBPL1 USP10 USP25 USP8 OTUB1 OTUD1 ZRANB1 STAMBP USP36 OTUB2 UCHL3 OTUD3 USP15 JOSD1 UCHL5 BAP1 USP16 JOSD2 UCHL1 ATXN3L USP7 USP6 BRCC3 VCPIP1 TNFAIP3 USP4 ZUP1 USP5 USP28 USP21 OTUD6A OTULIN CYLD USP20
